Paper: PMC11480226
Gene lists read by software from the paper's tables and supplementary files (Rummagene). Names were converted to human gene symbols, whatever the organism studied; row order is not kept.

Column: mmc1.pdf-1-PIK3CA; mmc1.pdf-1-PIK3CA_1
Genes (33): FGF19, CD79B, FGFR1, FOXA1, FGF4, ELOC, TBX3, NBN, PPM1D, RECQL4, PAK1, ERBB2, CDKN2A, MAP2K4, IKBKE, CDH1, GNAS, MDM4, BRIP1, NSD3, PTEN, RPS6KB2, GATA3, CCND1, MDM2, AKT1, TP53, FGF3, NCOR1, MAP3K1, ARID1A, RAD21, MYC

Column: mmc5.xlsx-Sheet1-gene1
Genes (34): BRIP1, NF1, MDM2, ESR1, RECQL4, GATA3, FGF19, PRDM1, ERBB2, CCND1, RNF43, NSD3, PPM1D, PAK1, RAD51C, MYC, NBN, AXIN2, FGF4, FGF3, ELOC, GNAS, SOX17, IGF1R, FGFR1, AURKA, PTEN, TBX3, MDM4, CD79B, PRKAR1A, PIK3CA, RAD21, CDH1

Column: mmc5.xlsx-Sheet1-gene2
Genes (6): PIK3CA, CDH1, TP53, GATA3, AKT1, ERBB2

Column: mmc6.xlsx-Sheet1-gene1
Genes (39): FGF3, RPS6KB2, H3C14, PRKAR1A, RIT1, AGO2, LYN, SRC, CD79B, RNF43, NSD3, PREX2, CDKN2B, RECQL4, BRIP1, PPM1D, FGF4, AURKA, IKBKE, AXIN2, H3-4, ELOC, RTEL1, IL10, AKT3, RAD51C, SDHC, FH, SOX17, CDC73, PRDM14, MDM4, H3C13, RAD21, MCL1, PAK1, GNAS, MYC, FGF19

Column: mmc6.xlsx-Sheet1-gene2
Genes (41): H3-4, MYC, IL10, SDHC, H3C13, AURKA, GNAS, CDKN2B, H3C14, NCOA3, PREX2, CD79B, NSD3, AXIN2, FGF4, FH, PRDM14, FGFR1, RAD51C, NBN, SOX17, IKBKE, CDKN2A, MDM4, CDC73, LYN, BRIP1, ELF3, RECQL4, PPM1D, RAD21, FGF19, FGF3, SPOP, RIT1, PRKAR1A, GATA3, ELOC, CCND1, MCL1, PARP1
